Source: Rummagene, which extracts columns of genes from supplementary tables. Genes are given as human symbols even where the study used another organism, and not in the table's order.

Genes (1237): ABCA1, ABRACL, ABTB1, ACAP1, ACSL1, ACSL3, ACSL4, ACSL5, ACTB, ACTG1, ACTR2, ADAM17, ADAM8, ADAM9, ADAR, ADCY3, ADD3, ADGRE2, ADGRE5, ADGRG3, ADM, ADNP2, ADRM1, AFF4, AGAP3, AGFG1, AGTPBP1, AHR, AHSA1, AIF1, AKAP13, AKIRIN2, ALAS1, ALDH2, ALOX5, ALPL, AMDHD2, AMPD3, ANKRD12, ANKRD22, ANKRD44, ANP32B, ANXA1, ANXA11, ANXA2, ANXA3, ANXA5, AP2M1, AP2S1, AP5B1, AP5Z1, APBB1IP, APMAP, APOBEC3A, APOL2, APOL6, AREG, ARHGAP15, ARHGAP25, ARHGAP9, ARHGDIB, ARHGEF2, ARID4B, ARID5A, ARL6IP1, ARL8A, ARL8B, ARLN, ARMCX3, ARPC1B, ARPC2, ARPC3, ARRB2, ASAH1, ASPH, ATG12, ATG7, ATOX1, ATP11A, ATP13A3, ATP1A1, ATP1B3, ATP2B1, ATP5F1D, ATP5F1E, ATP5MC2, ATP5ME, ATP5MF, ATP5MG, ATP5MJ, ATP5MK, ATP5PD, ATP5PF, ATP6AP1, ATP6AP2, ATP6V0A1, ATP6V0B, ATP6V0D1, ATP6V0E1, ATP6V1A, ATP6V1B2, ATP6V1C1, ATP6V1D, ATP6V1E1, ATP6V1F, ATP6V1G1, ATP6V1H, B2M, B3GNT8, BAG1, BAG3, BASP1, BATF, BCL2A1, BCL3, BHLHE40, BIN2, BLVRB, BRI3, BST2, BTF3, BTG2, C19orf53, C1orf122, C1orf162, C3AR1, C9orf72, C9orf78, CACYBP, CALM1, CALM3, CAMKK2, CANX, CAP1, CAPG, CASP1, CASP4, CAST, CCDC71L, CCDC93, CCL2, CCL20, CCL3, CCL3L1, CCL4, CCL4L2, CCPG1, CCR1, CCRL2, CCT4, CD14, CD164, CD177, CD22, CD274, CD300A, CD300E, CD300LB, CD46, CD48, CD52, CD55, CD63, CD68, CD69, CD74, CD83, CD9, CD93, CDA, CDC26, CDK5RAP2, CDKN1A, CDKN2D, CDV3, CEACAM1, CEBPD, CELF1, CELF2, CEP170, CERT1, CFD, CFDP1, CFL1, CFP, CHCHD2, CHD1, CHMP2B, CHMP5, CHORDC1, CHSY1, CIAO2B, CIB1, CIRSR, CITED2, CKAP4, CKLF, CLCN7, CLEC2B, CLEC4A, CLEC4D, CLEC5A, CLEC7A, CLIC1, CLIC4, CLTA, CLTC, CMPK2, CMTM2, CNN2, COMMD6, COPS9, CORO1A, CORO1C, COTL1, COX4I1, COX5A, COX5B, COX6A1, COX6B1, COX6C, COX7A2, COX7C, COX8A, COXFA4, COXFA4L3, CPD, CPPED1, CR1, CREB5, CREBRF, CREG1, CRISPLD2, CSDE1, CSF1, CSF2RA, CSF2RB, CSF3R, CSGALNACT2, CST3, CST7, CSTA, CSTB, CTSA, CTSB, CTSC, CTSD, CTSH, CTSL, CTSS, CTSZ, CXCL1, CXCL16, CXCL2, CXCL3, CXCL8, CXCR1, CXCR2, CXCR4, CYBB, CYBC1, CYCS, CYFIP2, CYP1B1, CYP4F3, CYTH1, CYTH4, DAD1, DAPP1, DBI, DDIT3, DDIT4, DDX39A, DDX3Y, DDX60, DDX60L, DEDD2, DENND10, DGAT2, DHRS7, DMXL2, DNAJA1, DNAJA4, DNAJB1, DNAJB6, DNAJC3, DNAJC8, DOCK4, DOCK5, DOCK8, DOP1B, DRAM1, DRAP1, DSC2, DTX3L, DUSP1, DUSP2, DUSP6, DYNLL1, DYSF, E2F3, EAF1, EDF1, EEF1A1, EEF1B2, EEF2, EGLN1, EGR1, EHD1, EIF1, EIF1AX, EIF2AK2, EIF3A, EIF3G, EIF3H, EIF3J, EIF3L, EIF4A3, EIF4E3, ELF1, ELOB, EMB, EML4, EMP3, ENO1, ENTPD1, ENY2, EPG5, EPS15L1, EPSTI1, ERBIN, EREG, ERGIC1, ERO1A, ERV3-1, ETV6, EVI2B, EXOSC4, F3, F5, FAM107B, FAM32A, FAM50A, FAM8A1, FAS, FAU, FCER1G, FCGR1A, FCGR2A, FCGR3A, FCGR3B, FCGRT, FCN1, FES, FFAR2, FGD4, FGL2, FGR, FIS1, FKBP15, FKBP1A, FKBP4, FKBP5, FKBP8, FLCN, FLNA, FLOT2, FMR1, FNDC3A, FNDC3B, FNIP1, FNIP2, FOLR3, FPR1, FPR2, FRMD4B, FTH1, FTL, FURIN, FUS, FXR1, FYB1, G0S2, GABARAPL2, GADD45B, GAPDH, GBA1, GBE1, GBP1, GBP2, GBP3, GBP4, GBP5, GCA, GCLM, GGA1, GIMAP4, GLIPR1, GLIPR2, GMFG, GNAI2, GNAQ, GNB2, GNB4, GNG2, GNPDA1, GPAT3, GPCPD1, GPR108, GPR65, GPSM3, GPX4, GRN, GSTO1, GSTP1, GTF2H1, GTF3A, GUK1, GYG1, GYPC, H1-10, H2AZ1, H2AZ2, H2BC21, H3-3A, HBA2, HBB, HBEGF, HCAR3, HCK, HCLS1, HEBP2, HELZ2, HERC5, HERPUD1, HES1, HES4, HEXA, HEXB, HIGD2A, HILPDA, HINT1, HK3, HLA-A, HLA-B, HLA-C, HLA-DQB1, HLA-DRA, HLA-DRB1, HLA-E, HLA-F, HM13, HMGA1, HMGB2, HMGN1, HMGN2, HMOX1, HNRNPA1, HNRNPA2B1, HNRNPDL, HNRNPF, HNRNPH1, HNRNPH3, HP1BP3, HPCAL1, HPS5, HPSE, HRH2, HSBP1, HSD17B11, HSDL2, HSH2D, HSP90AA1, HSP90AB1, HSP90B1, HSPA1A, HSPA1B, HSPA5, HSPA6, HSPA8, HSPB1, HSPD1, HSPE1, HSPH1, HYCC2, ICAM3, ID2, IDI1, IER2, IER5, IFI16, IFI30, IFI35, IFI44, IFI44L, IFI6, IFIH1, IFIT1, IFIT2, IFIT3, IFIT5, IFITM1, IFITM2, IFITM3, IFNAR1, IGF2R, IGSF6, IL17RA, IL18R1, IL18RAP, IL1B, IL1R1, IL1R2, IL1RAP, IL1RN, IL4R, IL6R, INSIG1, IPO11, IRAK1, IRAK2, IRAK3, IRF1, IRF7, IRF9, ISG15, ISG20, ITGA5, ITGA7, ITGAM, ITGAX, ITGB1, ITGB2, ITM2B, JAK3, JAML, JARID2, JPT1, JUN, JUNB, KATNBL1, KCNAB2, KCNJ2, KCTD12, KDELR2, KIF1B, KIFC3, KLF10, KLF2, KLF4, KLF6, KLHL2, KLHL21, KLHL24, KLHL6, KPNB1, KRTCAP2, KTN1, KYNU, LACTB, LAIR1, LAMP1, LAMTOR2, LAMTOR4, LAMTOR5, LAP3, LAT2, LBR, LDHA, LDLR, LGALS1, LGALS3, LGALS9, LILRA5, LILRB2, LIMD2, LIMK2, LIMS1, LMNB1, LPCAT1, LRG1, LRP10, LRRK2, LST1, LTA4H, LTAP1, LTB, LY6E, LY96, LYSMD2, LYZ, M6PR, MAFB, MAFF, MAFG, MAML2, MANBA, MANSC1, MAP1LC3B, MAP3K2, MAP3K8, MAP4K4, MAPK1, MAPK13, MAPK14, MAPK6, MARCKSL1, MBOAT7, MBP, MCEMP1, MCL1, MCOLN1, MCTP1, MCTP2, MDM2, MDM4, MECP2, MED28, MEGF9, METTL9, MFSD1, MGAM, MGAT1, MGLL, MICOS10, MIDN, MIF, MIMS1, MLLT6, MME, MMP25, MMP9, MNDA, MOB4, MPP1, MRPL18, MS4A6A, MSL3, MSRB1, MT-ATP6, MT-CO1, MT-CO3, MT-CYB, MT-ND1, MT-ND2, MT-ND3, MT-ND4, MT-ND5, MT2A, MTDH, MX1, MX2, MYH9, MYL6, MYO1F, MYO1G, MYO9B, N4BP2L2, NABP1, NACA, NADK, NAGK, NAIP, NAP1L1, NAPA, NARF, NBEAL2, NBN, NBPF19, NCF4, NCOA1, NDUFA11, NDUFA13, NDUFA3, NDUFB1, NDUFB3, NEDD8, NEU1, NFE2, NFIL3, NHERF1, NIBAN1, NIN, NINJ1, NLRC5, NLRP3, NMI, NPC2, NRIP3, NSMAF, NT5C3A, NUB1, NUCLEOLIN, NUP214, NUP58, NXT1, OAS1, OAS2, OAS3, OASL, OAZ1, OGFRL1, OLR1, OSM, OST4, OSTM1, OTOA, OTUD1, P2RX4, P2RY13, P2RY14, P4HA1, P4HB, PABPC1, PADI2, PADI4, PAG1, PARP10, PARP12, PARP14, PARP9, PATL1, PBX2, PDE4B, PDXK, PECAM1, PELI1, PER1, PFDN2, PFDN5, PFKFB3, PFN1, PGD, PGK1, PGLYRP1, PGS1, PHACTR1, PHC2, PHF11, PHF21A, PHLDA1, PHLDA2, PI3, PIK3CD, PKM, PLAC8, PLAU, PLBD1, PLCG2, PLEC, PLEK, PLEKHA2, PLEKHB2, PLEKHM2, PLEKHO2, PLIN2, PLIN3, PLIN5, PLP2, PLPP3, PLSCR1, PLXDC2, PML, PNISR, PNP, PNPT1, POLR2L, POU2F2, PPDPF, PPIA, PPIF, PPP1R3B, PPP3CA, PPP4R1, PPT1, PRDM2, PRDX1, PRDX5, PRDX6, PRELID1, PRKAR1A, PRKDC, PROK2, PSAP, PSMA5, PSMA7, PSMB1, PSMB3, PSMB8, PSMB9, PSMD7, PSMD8, PSME1, PSME2, PSTPIP2, PTBP1, PTEN, PTGER4, PTGES3, PTGS2, PTK2B, PTMA, PTPN2, PTPRC, PUF60, PXN, PYCARD, PYGL, QPCT, R3HDM4, RAB20, RAB27A, RAB31, RAB5IF, RAB7A, RABAC1, RACK1, RAD23A, RAD23B, RALB, RALGDS, RASA2, RASGEF1B, RASGRP4, RBBP6, RBCK1, RBM25, RBM3, RBM8A, RBMS1, RBX1, RESF1, RGCC, RGL4, RGS10, RGS18, RGS19, RGS2, RHEB, RHOA, RHOB, RHOG, RHOH, RICTOR, RIGI, RILPL2, RIPK2, RIPOR2, RIT1, RLF, RNASET2, RNF10, RNF13, RNF130, RNF141, RNF149, RNF181, RNF19B, RNF213, RNF7, RNMT, RNPS1, ROCK1, RPL10, RPL10A, RPL11, RPL12, RPL13, RPL13A, RPL14, RPL15, RPL18, RPL18A, RPL19, RPL21, RPL22, RPL23, RPL23A, RPL24, RPL26, RPL27, RPL27A, RPL28, RPL29, RPL3, RPL30, RPL31, RPL32, RPL34, RPL35, RPL35A, RPL36, RPL36AL, RPL37, RPL37A, RPL38, RPL39, RPL4, RPL41, RPL5, RPL6, RPL7, RPL7A, RPL8, RPL9, RPLP0, RPLP1, RPLP2, RPN2, RPS10, RPS11, RPS12, RPS13, RPS14, RPS15, RPS15A, RPS16, RPS18, RPS19, RPS19BP1, RPS2, RPS20, RPS21, RPS23, RPS24, RPS25, RPS26, RPS27, RPS27A, RPS27L, RPS28, RPS29, RPS3, RPS3A, RPS4X, RPS5, RPS6, RPS6KA1, RPS7, RPS8, RPS9, RPSA, RRAGC, RRAGD, RSAD2, RSRC2, RTN3, RUBCNL, RUNX1, RYBP, S100A10, S100A11, S100A12, S100A4, S100A6, S100A8, S100A9, S1PR4, SAMD9, SAMD9L, SAMHD1, SAMSN1, SAP18, SAT1, SCAND1, SDCCAG8, SEC22B, SEC24A, SEC61B, SEC61G, SECTM1, SELENOH, SELENOS, SELL, SELPLG, SEMA4A, SEMA6B, SERBP1, SERF2, SERPINB1, SERPINB2, SERPING1, SET, SF3B5, SGK1, SGTB, SH3BGRL, SH3BGRL3, SH3BP2, SHFL, SHISA5, SHKBP1, SIPA1, SKAP2, SKP1, SLAMF7, SLC11A2, SLC12A9, SLC15A3, SLC15A4, SLC20A1, SLC25A13, SLC25A3, SLC25A37, SLC25A5, SLC25A6, SLC26A11, SLC2A3, SLC35E3, SLC39A8, SLC3A2, SLC43A3, SLC6A6, SLCO4A1, SLFN5, SLPI, SMAP2, SMCHD1, SNAPC1, SNRPD2, SNRPD3, SNRPG, SNX18, SNX27, SNX3, SNX9, SOCS3, SORL1, SOS2, SP100, SP110, SPAG9, SPATA13, SPCS1, SPEN, SPHK1, SPI1, SPP1, SQOR, SQSTM1, SRGN, SRP14, SRSF3, SSH2, SSR2, SSR4, SSU72, ST13, STAT1, STAT2, STAT5B, STEAP4, STIP1, STK17B, STK4, STMP1, STOM, STX11, STX4, SULT1B1, SUMO2, SUSD6, SYNE1, SYNE2, TAGAP, TALDO1, TANC2, TANK, TAP1, TAP2, TAPBP, TBC1D15, TBC1D2, TBC1D7, TBCA, TBK1, TCP1, TDP2, TET3, TFEC, TFRC, TGFBR1, TGIF1, THBD, THBS1, TIFA, TIMP1, TKT, TLE3, TLK1, TLR1, TLR4, TLR8, TMA7, TMBIM6, TMEM123, TMEM140, TMEM154, TMEM158, TMEM167A, TMEM258, TMEM273, TMEM71, TMEM91, TMSB10, TMX4, TNFAIP2, TNFAIP6, TNFAIP8, TNFRSF10C, TNFRSF14, TNFRSF1A, TNFRSF1B, TNFSF10, TNFSF13B, TNFSF14, TOM1, TOMM7, TPI1, TPM3, TPM4, TPP1, TPR, TRAF3, TRAFD1, TRANK1, TRIB1, TRIM21, TRIM22, TRIM25, TRIM33, TRIM38, TRIM56, TRMT112, TRPM2, TRPM7, TSC22D3, TSEN34, TSPAN14, TSPO, TUBA1A, TUBA1B, TUBA4A, TUBB4B, TXNIP, TXNRD1, TYMP, TYROBP, UBA52, UBAP2L, UBASH3B, UBB, UBC, UBE2J1, UBE2L6, UBE2Z, UBL5, UBR4, UFC1, UFM1, UGCG, UGP2, UNC119, UNC93B1, UPB1, UQCR10, UQCR11, UQCRB, UQCRC2, UQCRH, UQCRQ, USB1, USF2, USF3, USP10, USP25, VAMP5, VAPA, VASP, VCAN, VCPIP1, VEGFA, VHL, VIM, VMP1, VNN2, VOPP1, VPS13D, VPS18, VPS26A, VPS8, VPS9D1, VSIR, WARS1, WAS, WASHC2C, WBP2, WDR83OS, WTAP, XAF1, XIAP, XPO6, XRCC6, XRN1, XRN2, YBX1, YBX3, YPEL3, YWHAE, YWHAH, YY1, ZBP1, ZBTB43, ZC3HAV1, ZCCHC2, ZDHHC18, ZDHHC19, ZEB2, ZFAND2A, ZFAND5, ZFP36, ZFP36L1, ZFP36L2, ZFYVE16, ZMIZ1, ZNF106, ZNF117, ZNF207, ZNF267, ZNF276, ZNF292, ZNF316, ZNF438, ZNF445, ZNF467, ZNFX1, ZYX
Column: 41418_2021_866_MOESM2_ESM.xls-Fig4B-gene
Caption: Following clustering, mouse neutrophils comprised 4 subsets characterized by canonical neutrophil markers including S**1**  Dataset 1

Genes (512): ABCA13, ABHD5, ABTB1, ACOD1, ACTB, ACTG1, ACTN1, ACTR3, ACVRL1, ADAM8, ADD3, ADGRE5, ADPGK, ADRB2, AK2, ALDH2, ALDOA, ALOX5AP, ANXA1, ANXA11, ANXA2, ANXA3, ANXA5, AP3S1, APOBEC3B, APRT, AREG, ARG2, ARHGAP15, ARHGDIB, ARL2BP, ARL4C, ARL6IP1, ASPRV1, ATF1, ATF3, ATOX1, ATP11B, ATP2B1, ATXN10, B2M, BASP1, BAX, BHLHE40, BLTP1, BMX, BST2, BTG1, BTG2, C19orf12, C19orf38, C3, C5AR1, CA4, CAMP, CAPG, CARD19, CASP4, CASS4, CCDC88C, CCL2, CCL3, CCL4, CCND3, CCNL1, CCPG1, CCR1, CCRL2, CD14, CD177, CD24, CD274, CD63, CD74, CD81, CDADC1, CDK11B, CDK2AP2, CDK5R1, CDKN1A, CEBPB, CEBPE, CHKA, CHMP4B, CKAP4, CLEC4A, CLEC4D, CLEC4E, CLEC5A, CLEC6A, CMPK1, CMPK2, CNN2, COX17, COXFA4L3, CPD, CPNE2, CPNE3, CREB5, CRISPLD2, CSF1, CSF3R, CSRNP1, CST3, CSTB, CTNNBIP1, CTSS, CTSV, CTSZ, CXCL10, CXCL3, CXCR2, CYB5R4, CYBB, CYFIP2, CYTH4, CYTIP, DACH1, DBNL, DDX60, DEGS1, DENND4A, DGAT1, DHRS7, DSTN, DTX3L, DUSP1, DUSP16, DUSP2, DUSP5, DYNLL1, EGLN3, EGR1, EGR3, EHD1, EIF2AK2, EIF5, EIF5A, EMB, EMP3, ENO1, ENTPD1, EPSTI1, ETHE1, FAU, FGL2, FLNA, FLOT1, FLOT2, FOS, FOSL1, FTL, FXYD5, G0S2, G6PD, GADD45B, GAPDH, GBP2, GBP4, GBP5, GBP7, GDA, GDE1, GK, GLIPR2, GLRX, GM2A, GNG2, GNGT2, GOLIM4, GPI, GPR27, GPR84, GRINA, GRK6, GSN, GYG1, HACD4, HCST, HDC, HERC6, HEXB, HILPDA, HK3, HMGB2, HMGN2, HOPX, HP, HSD11B1, HSP90AA1, HSP90AB1, HSPA5, HSPA8, ICAM1, ID2, IER2, IER3, IER5, IFI35, IFIH1, IFIT2, IFITM1, IFITM2, IFITM3, IFRD1, IGFBP6, IL18BP, IL1A, IL1B, IL1R2, IL1RAP, IL1RN, IRF1, IRF2, IRF7, IRF9, ISG15, ISG20, ITGAM, ITGAX, JAK2, JDP2, JUN, JUNB, JUND, KCTD12, KDM6B, KLF2, KLF3, KLF4, KLHDC4, KRT81, LAMP2, LAMTOR4, LASP1, LBR, LCN2, LDHA, LGALS3, LGALS9, LIMD2, LMNA, LRG1, LRRC25, LSP1, LST1, LTA4H, LTB, LTB4R, LTC4S, LTF, LY6E, M6PR, MAFF, MAFG, MALT1, MAN2B1, MAP1LC3B, MAP3K8, MAP4K4, MAPK13, MAPK3, MAPKAPK2, MARCKS, MARCKSL1, MAX, MCEMP1, MCL1, METRNL, METTL9, MGST1, MGST2, MIF, MMP8, MMP9, MPC2, MPEG1, MRPL33, MRPL52, MSRA, MSRB1, MTDH, MYH9, MYL6, NAMPT, NCBP1, NCF1, NCOA4, NDEL1, NDUFV3, NEURL3, NFE2, NFE2L2, NFKB1, NFKBIA, NFKBID, NHSL2, NINJ1, NKTR, NLRP3, NMI, NR4A1, NR4A3, NT5E, OAS2, OAS3, OASL, OGFR, OLFM4, OSM, P4HB, PABPC1, PADI4, PARP10, PARP14, PCMT1, PDCD6, PER2, PGD, PGK1, PGLYRP1, PHLDA1, PI16, PICALM, PIM1, PLA2G7, PLAC8, PLAUR, PLBD1, PLEK, PLSCR1, PMAIP1, PNKP, PPIA, PPM1M, PPP1R15A, PROK2, PRR13, PSMB10, PSMB8, PSMB9, PSME1, PSME2, PTAFR, PTGS2, PTMA, PTS, PTTG1, PYCARD, PYGL, QSOX1, R3HDM4, RAB20, RAB3D, RAB44, RAB6A, RALGDS, RANBP9, RAP2C, RASA2, RASGRP2, RBFA, RBPJ, RDH12, RFLNB, RGCC, RGS10, RGS2, RHOV, RIGI, RIPOR2, RNF114, RNF144A, RNF149, RNF213, ROGDI, RPL10A, RPL12, RPL14, RPL32, RPL36, RPLP1, RPLP2, RPS15, RPS17, RPS18, RPS19, RPS20, RPS25, RPS26, RPS27, RPS28, RPS4X, RPS8, RPS9, RPSA, RSAD2, RTP4, RUNX1, S100A11, S100A13, S100A6, S100A8, S100A9, S1PR4, SAMD9L, SAMHD1, SCIMP, SCP2, SCRG1, SELENON, SELL, SELPLG, SHISA5, SIGLEC5, SIN3B, SKI, SKIL, SLC16A3, SLC25A24, SLC27A4, SLC2A3, SLC38A1, SLC3A2, SLC7A11, SLFN5, SLPI, SMCHD1, SMOX, SMPDL3A, SNAP23, SNX20, SOD2, SORL1, SP100, SP110, SPPL2A, SQOR, SQSTM1, SRGN, SRI, SRSF3, SS18L2, ST3GAL6, ST8SIA4, STAT1, STAT2, STEAP4, STX11, SUB1, SUCO, SYNE1, TAGLN2, TALDO1, TAP1, TAP2, TAPBP, TCP11L2, TECR, TF, TGFB1, TGFBI, TGIF1, TGM2, THBS1, TIMP2, TINAGL1, TKT, TMBIM6, TMCC1, TMEM40, TMSB10, TNF, TNFAIP2, TNFAIP3, TNFRSF1A, TNFRSF1B, TNRC6B, TOR1AIP1, TPD52, TPI1, TRAFD1, TRIOBP, TSPAN13, TSPO, TXNDC17, TXNIP, UBC, UBE2L6, UNC93B1, UPP1, USP18, USP25, VEGFA, VIM, WDR1, WSB1, XAF1, XBP1, XDH, YPEL3, YWHAB, ZBP1, ZC3H12A, ZDHHC3, ZEB2, ZFP36, ZFP36L1, ZMPSTE24, ZNF263, ZNF281, ZYX
Column: 41418_2021_866_MOESM2_ESM.xls-Fig4C-DE_genes_used_by_SingleR_for_reference-based_classification_of_BAL_neutrophils
Caption: Following clustering, mouse neutrophils comprised 4 subsets characterized by canonical neutrophil markers including S**1**  Dataset 1

Genes (1248): AAMDC, ABCA1, ABCC3, ABCG1, ABCG2, ABHD5, ABL2, ACAT1, ACE, ACO1, ACOT7, ACP5, ACSL1, ACSL4, ACTN4, ADAM19, ADAM8, ADAMTSL4, ADCY3, ADGRE2, ADISSP, ADM, AGFG1, AGO2, AHR, AHSA1, AIF1, AKR1A1, AKR1B1, ALAS1, ALDH1A1, ALDH2, ALDOA, ALOX5, ALOX5AP, AMIGO2, ANAPC11, ANKRD37, ANLN, ANP32B, ANP32E, ANPEP, ANXA11, ANXA2, ANXA4, ANXA6, AP2S1, APEX1, APIP, APOBEC3A, APOC1, APOE, APP, APPL1, AQP3, AQP9, AREG, ARFGAP3, ARHGAP11A, ARHGAP18, ARHGEF28, ARL4C, ARL6IP1, ARLN, ARRB2, ARRDC2, ARRDC3, ARRDC4, ASF1B, ASGR2, ASPH, ASPM, ASRGL1, ATAD2, ATAD5, ATF3, ATL3, ATOX1, ATP13A3, ATP1A1, ATP1B1, ATP2B1, ATP5F1A, ATP5F1B, ATP5F1E, ATP5IF1, ATP5MC3, ATP5ME, ATP5MK, ATP5PF, AURKA, AURKB, AZIN1, B4GALT5, BACH1, BAG3, BARD1, BASP1, BAZ1B, BBLN, BCAP31, BCL2A1, BCL3, BCL6, BHLHE40, BHLHE41, BIRC3, BIRC5, BLOC1S1, BLVRA, BNIP3, BNIP3L, BOLA3, BRCA1, BRCA2, BSG, BTG1, BTG2, BUB1, BUB1B, BUB3, BZW1, C17orf67, C1QA, C1QB, C1QC, C1orf122, C1orf162, C2, C3AR1, C5AR1, CACYBP, CALM1, CALM2, CALM3, CAMLG, CAPG, CARHSP1, CASP4, CAT, CAVIN3, CBR1, CBX3, CBX5, CCDC34, CCDC71L, CCDC85B, CCDC88A, CCL18, CCL2, CCL20, CCL3, CCL3L1, CCL4, CCL4L2, CCL7, CCNA2, CCNB1, CCNB2, CCND3, CCNDBP1, CCPG1, CD14, CD151, CD163, CD164, CD300E, CD300LB, CD300LF, CD44, CD48, CD52, CD53, CD55, CD59, CD68, CD74, CD81, CD82, CD83, CD9, CD93, CDA, CDC20, CDC25B, CDC42SE1, CDCA2, CDCA3, CDCA5, CDCA8, CDK1, CDK2AP2, CDK4, CDK5RAP2, CDKN1A, CDKN2C, CDKN2D, CDKN3, CDT1, CEBPA, CEBPB, CEBPD, CENPA, CENPE, CENPF, CENPK, CENPM, CENPN, CENPU, CENPW, CENPX, CEP350, CEP55, CEP57, CEP78, CES1, CFD, CFLAR, CFP, CHCHD10, CHEK1, CHMP1B, CHMP2A, CHMP4B, CHMP5, CHORDC1, CHST15, CIP2A, CIT, CITED2, CKAP2, CKAP2L, CKAP4, CKAP5, CKS1B, CKS2, CLEC11A, CLEC5A, CLK1, CLSPN, CLU, CMC2, CNN2, CNTRL, COLEC12, COMT, COQ2, CORO1A, CORO1C, COX17, COX5A, COX6B1, COX7A2, COXFA4L3, CPD, CPM, CPNE1, CR1, CREM, CRIP1, CRISPLD2, CRYAB, CSF3R, CSGALNACT2, CSRNP1, CSTA, CTNNB1, CTSC, CTSD, CTSL, CTSZ, CUX1, CXCL1, CXCL2, CXCL3, CXCL8, CXCR4, CYB561A3, CYB5A, CYBB, CYP1B1, CYP27A1, CYRIA, CYRIB, CYSTM1, DAB2, DAZAP2, DCAF12, DCK, DCTN3, DDIT4, DDT, DDX3X, DDX60L, DECR1, DEDD2, DEK, DEPDC1, DGKE, DHFR, DIAPH3, DLGAP5, DNAJA1, DNAJA4, DNAJB1, DNAJB4, DNAJB6, DNAJC1, DNAJC7, DNAJC9, DNASE2, DNMT1, DNPH1, DNTTIP2, DOCK8, DOT1L, DPP7, DPYSL2, DRAM1, DSE, DST, DTL, DTYMK, DUSP1, DUSP2, DUSP4, DUSP6, DUSP8, DUT, DYNC2I2, DYNLL1, E2F1, EAF1, ECE1, ECH1, ECT2, EFHD2, EGR1, EHD1, EIF1B, EIF2AK2, EIF3F, EIF4E, EIF4EBP1, ELL2, ELOB, ELOVL5, EMB, EMC9, EML2, EML4, EMP3, ENGASE, ENPP4, EPB41L3, EPRS1, EREG, ERGIC2, ERH, ERO1A, ERP29, ESCO2, ETFB, ETS2, EVL, EZH2, EZR, F3, FAAP20, FABP3, FABP4, FADS1, FAM107B, FAM111A, FAM111B, FAM89A, FANCD2, FANCI, FBP1, FBXL15, FBXO5, FCAR, FCGR2A, FCGR2B, FCGR3A, FCGRT, FCN1, FEN1, FFAR4, FGL2, FGR, FHL1, FIS1, FKBP4, FLNB, FLOT1, FLT1, FN1, FNDC3A, FNDC3B, FNIP2, FOS, FOSB, FOSL2, FOXM1, FPR1, FPR2, FRMD4A, FTH1, FTL, FUOM, FUS, FXR1, FYB1, G0S2, GAA, GABARAPL1, GADD45A, GADD45B, GAPDH, GBE1, GBP1, GBP2, GCA, GCH1, GCHFR, GDI1, GDI2, GGA2, GGH, GINS2, GK, GLB1, GLDN, GLIPR2, GLO1, GLRX, GLRX3, GLRX5, GMFG, GMNN, GMPS, GNA13, GNA15, GNAS, GNG2, GNPDA1, GPBP1, GPNMB, GPR183, GPR84, GPRIN3, GPSM2, GRAMD1A, GRN, GSN, GSTP1, GTF2A2, GTF2I, GTSE1, GUK1, GUSB, GYPC, H1-3, H1-5, H2AX, H2AZ1, H2AZ2, H3-3A, H3-3B, H4C3, HACD3, HACD4, HADH, HADHA, HBEGF, HDDC2, HDHD5, HELLS, HERC5, HES4, HEXA, HEXB, HGS, HIF1A, HILPDA, HINT1, HINT2, HIRIP3, HJURP, HLA-DMA, HLA-DMB, HLA-DPA1, HLA-DPB1, HLA-DQA1, HLA-DQB1, HLA-DRA, HLA-DRB1, HLA-DRB5, HM13, HMG20B, HMGA1, HMGB1, HMGB2, HMGB3, HMGN1, HMGN2, HMGN3, HMMR, HMOX1, HNMT, HNRNPA1, HNRNPA2B1, HNRNPA3, HNRNPAB, HNRNPC, HNRNPM, HNRNPU, HNRNPUL1, HP1BP3, HPGD, HPSE, HSD17B11, HSP90AA1, HSP90AB1, HSP90B1, HSPA1A, HSPA1B, HSPA1L, HSPA5, HSPA6, HSPA8, HSPB1, HSPD1, HSPE1, HSPH1, HYI, ICAM1, ID2, IDH1, IDH2, IER2, IER3, IER5, IER5L, IFI16, IFI27, IFI6, IFIT2, IFIT3, IFITM2, IFITM3, IFNGR2, IGBP1, IGFBP2, IGFBP7, IL10, IL18, IL1B, IL1R1, IL1R2, IL1RN, IL3RA, IL4R, IL6, IL6R, ILF2, INHBA, INSIG1, IQGAP2, IRAK1, IRAK2, IRAK3, IRF1, IRF2BP2, IRS2, ISCU, ITGAX, ITGB1, ITM2B, ITPRIP, IVNS1ABP, JAK1, JARID2, JMJD1C, JPT1, JUNB, KBTBD8, KCNMA1, KDM6B, KHDRBS1, KIF11, KIF14, KIF15, KIF20A, KIF20B, KIF22, KIF23, KIF2C, KIF4A, KLF10, KLF2, KLF4, KLF6, KNL1, KNSTRN, KPNA2, KPNB1, KYNU, LAMP1, LAMP2, LAMTOR1, LCP1, LCP2, LDHA, LDHB, LDLR, LGALS3, LGALS3BP, LGALS9, LILRA1, LILRA5, LILRB1, LILRB2, LILRB3, LILRB4, LIMS1, LIPA, LITAF, LMNA, LMNB1, LMNB2, LMO4, LNPEP, LPCAT1, LPL, LRG1, LRP1, LRPAP1, LRRCC1, LSM2, LSM3, LSM4, LSM5, LSM7, LTA4H, LY6E, LYAR, LYN, LYPD3, LYZ, MAD2L1, MAFB, MAFF, MAN1A1, MAP2K3, MAP3K20, MAP3K8, MAP4K4, MAPK6, MAPKAPK2, MARCKS, MARCKSL1, MARCO, MAZ, MBD2, MBOAT7, MCEMP1, MCL1, MCM2, MCM3, MCM4, MCM5, MCM6, MCM7, MDH1, MELK, METRNL, METTL26, MGST1, MGST3, MICOS13, MIDN, MIF, MIS18BP1, MKI67, MME, MND1, MNDA, MOB3B, MORN2, MPC2, MPEG1, MPP1, MRC1, MRPL18, MRPL4, MRPL51, MRPL57, MS4A4A, MS4A6A, MS4A7, MSANTD3, MSR1, MT-ATP8, MT-CO1, MT-CO2, MT-CYB, MT-ND4, MTDH, MTHFD2, MTPN, MTSS1, MXD1, MXD3, MYBL2, MYO9B, MZT1, MZT2A, MZT2B, NAA20, NABP1, NAMPT, NAP1L1, NARS1, NASP, NBDY, NCAPD2, NCAPD3, NCAPG, NCAPG2, NCAPH, NCEH1, NDC80, NDRG1, NDUFA13, NDUFA2, NDUFAB1, NDUFB3, NDUFB5, NDUFB7, NDUFV2, NEK2, NENF, NFAT5, NFIC, NFIL3, NFKB1, NFKBIA, NFKBIZ, NHLRC3, NIBAN1, NINJ1, NKG7, NLRP3, NNT, NPL, NPM1, NR1H3, NR4A1, NR4A2, NR4A3, NSD2, NSD3, NUCB1, NUCB2, NUCKS1, NUDC, NUDT1, NUF2, NUMB, NUP214, NUPR1, NUSAP1, NXT2, OLIG1, OLIG2, ORC6, OSBPL11, OSBPL1A, OSM, OST4, OTUD1, PARP1, PARPBP, PCBD1, PCBP2, PCLAF, PCNA, PCNX1, PCOLCE2, PDAP1, PDCD4, PDE4B, PDK4, PDLIM1, PDLIM7, PEA15, PEBP1, PECAM1, PEPD, PFKFB3, PGP, PHACTR1, PHB1, PHB2, PHC2, PHF19, PHGDH, PHLDA1, PHLDA2, PHLDA3, PHYH, PI3, PIK3AP1, PIK3R5, PIM3, PKMYT1, PLA2G15, PLAAT3, PLAUR, PLBD1, PLCG2, PLD3, PLEK, PLEKHG2, PLK1, PLK3, PLP2, PLSCR1, PLXNC1, PNP, PNPLA6, PNPLA8, PNRC1, POC1A, POGLUT3, POLD3, POLE3, POLR2E, POU2F2, PPARG, PPCS, PPIA, PPIF, PPM1G, PPP1CC, PPP1R14B, PPP1R15A, PPP1R15B, PRC1, PRDM1, PRDX1, PRDX3, PRDX5, PRELID1, PRIM1, PRKCB, PRKCD, PRKDC, PRNP, PRPS2, PRR11, PRRG4, PSIP1, PSMB5, PSMB9, PSMG2, PTGER2, PTGES3, PTGS2, PTMA, PTMS, PTP4A1, PTPMT1, PTPN1, PTPRE, PTTG1, PTTG1IP, PTX3, PXN, PYCARD, RAB11FIP1, RAB13, RAB32, RAB34, RABL2B, RAC2, RACGAP1, RAD21, RAD51AP1, RALBP1, RAN, RANBP1, RASSF1, RBBP7, RBMX, RBP4, RBPJ, RECQL, REEP4, REEP5, REL, RELB, RETN, REX1BD, RFC1, RFLNB, RGS1, RGS16, RGS2, RHEB, RHOB, RILPL2, RIPOR2, RMDN3, RNASE1, RNASE2, RNASEH2B, RNF144B, RNF145, RNF19B, RNH1, RNPEP, ROMO1, RPA1, RPA3, RPL10, RPL11, RPL13, RPL17, RPL18A, RPL19, RPL26, RPL28, RPL30, RPL32, RPL34, RPL35A, RPL36A, RPL37, RPL37A, RPL39, RPL41, RPLP1, RPS11, RPS12, RPS15, RPS17, RPS19, RPS2, RPS23, RPS24, RPS27, RPS27L, RPS28, RPS29, RPS9, RPSA, RRAD, RRM1, RRM2, RTN3, RUNX1, RUNX3, RWDD1, RYBP, S100A12, S100A13, S100A8, S100A9, SAC3D1, SAMD1, SAMD9L, SAMHD1, SAMSN1, SAP30, SARAF, SAT1, SATB1, SCCPDH, SCD, SCP2, SCPEP1, SDC2, SDHD, SDS, SEC11A, SEC22C, SEC61B, SEC61G, SELENON, SELL, SELPLG, SEMA6B, SEPHS2, SEPTIN10, SEPTIN11, SERPINB1, SERPINB2, SERPINB8, SERPINB9, SERPINE1, SERPING1, SERPINH1, SERTAD2, SGK1, SGMS2, SGO1, SGO2, SH3KBP1, SHCBP1, SIDT2, SIGLEC10, SIGLEC14, SIN3B, SIPA1L1, SIVA1, SKA2, SKA3, SLA, SLAMF7, SLBP, SLC11A1, SLC16A10, SLC25A29, SLC25A37, SLC25A5, SLC27A3, SLC29A1, SLC2A3, SLC2A4RG, SLC31A2, SLC38A2, SLC39A8, SLC43A2, SLC5A3, SLC71A2, SLC7A5, SLC7A7, SLCO2B1, SLCO4A1, SLFN11, SLIRP, SMARCA2, SMC1A, SMC2, SMC3, SMC4, SMIM14, SMIM3, SMIM30, SNAI1, SNAP23, SNRNP25, SNX10, SNX2, SNX3, SNX5, SNX9, SOCS3, SOD1, SOD2, SORT1, SPAG5, SPAG9, SPARC, SPATS2L, SPC25, SPDL1, SPHK1, SPN, SPOCD1, SPP1, SPRED1, SPTBN1, SQLE, SQSTM1, SRGN, SRP9, SRSF5, SSBP1, SSBP4, SSR2, SSRP1, STAB1, STAC, STING1, STIP1, STK17B, STK38L, STMN1, STX3, STXBP2, SUMF2, SUMO2, SUMO3, SUPT16H, SVIL, SYNGR2, TACC3, TAF10, TAF1D, TAGAP, TAGLN2, TALDO1, TBCA, TBL1XR1, TCEAL9, TCF19, TCF7L2, TCP1, TECR, TENT5A, TET2, TFDP1, TFRC, TGM2, TGOLN2, THBD, THBS1, TIMELESS, TIMP1, TIMP2, TIPARP, TK1, TKT, TLE3, TLK1, TLR2, TMC6, TMED10, TMED9, TMEM106C, TMEM147, TMEM14B, TMEM14C, TMEM158, TMEM160, TMEM219, TMEM59, TMEM71, TMPO, TMSB4X, TMT1A, TMX4, TNF, TNFAIP3, TNFAIP6, TNFAIP8, TNFRSF1B, TNFSF12, TNFSF14, TNFSF15, TNFSF9, TNIP1, TNIP3, TOMM7, TOP2A, TOPBP1, TPI1, TPM4, TPR, TPRA1, TPRKB, TPST1, TPT1, TPX2, TREM2, TRIB1, TRIM14, TRIM69, TROAP, TRPS1, TRPV2, TSC22D3, TSPAN3, TSPO, TSPYL1, TSPYL2, TTK, TTYH3, TUBA1B, TUBA1C, TUBB, TUBB4B, TUBB6, TUBG1, TXN, TXNDC12, TXNIP, TYMP, TYMS, UBA52, UBALD2, UBB, UBC, UBE2C, UBE2D1, UBE2F, UBE2J1, UBE2J2, UBE2S, UBE2T, UBL5, UBR4, UBXN7, UCP2, UHRF1, UPP1, UQCR11, UQCRH, UQCRQ, USP1, USPL1, VAMP4, VAMP8, VAT1, VCAN, VDAC3, VEGFA, VEGFB, VIM, VMP1, VPS29, VPS8, VSIG4, WDR76, WTAP, YEATS4, YPEL5, YWHAH, YWHAQ, YWHAZ, ZBTB43, ZC3HAV1, ZCRB1, ZDHHC12, ZEB2, ZFAND2A, ZFP36, ZFP36L1, ZFP36L2, ZFYVE16, ZMIZ1, ZNF267, ZNF524, ZWINT
Column: 41418_2021_866_MOESM2_ESM.xls-Fig4F-gene
Caption: Following clustering, mouse neutrophils comprised 4 subsets characterized by canonical neutrophil markers including S**1**  Dataset 1

Paper: PMC8435761
